Source: Rummagene, which extracts columns of genes from supplementary tables. Genes are given as human symbols even where the study used another organism, and not in the table's order.

Genes (6): ASS1, NOS1, ARG1, ASL, ARG2, NOS1AP
Column: 44318_2025_559_MOESM1_ESM.pdf-0-Nitrergic

Genes (9): QDPR, DDC, SPR, TAT, SLC18A2, TH, PAH, SLC6A3, TYR
Column: 44318_2025_559_MOESM1_ESM.pdf-0-Dopaminergic

Genes (8): TPH1, DDC, IDO1, SLC18A2, IDO2, TDO2, TPH2, SLC6A4
Column: 44318_2025_559_MOESM1_ESM.pdf-0-Serotonergic

Genes (6): DDC, SLC18A3, CHAT, TH, DBH, NXPH2
Column: 44318_2025_559_MOESM4_ESM.pdf-1-Unnamed_2

Genes (6): ONECUT3, GCGR, ONECUT2, RAMP1, NXPH4, NEUROD6
Column: 44318_2025_559_MOESM4_ESM.pdf-2-RUNX1

Genes (6): HTR7, ONECUT3, GCGR, RAMP1, ONECUT2, PENK
Column: 44318_2025_559_MOESM4_ESM.pdf-2-RUNX1_1

Genes (18): TAC1, GAD2, NPY, NOG, TH, VIP, UCN3, FUT9, PENK, GDA, DDC, NOS1, SST, CCK, CHAT, GAL, FUT1, NMU
Column: 44318_2025_559_MOESM4_ESM.pdf-3-Unnamed_1

Genes (12): CHAT, CARTPT, CALCA, GRP, GAL, NOS1, CCK, SLC5A7, PDYN, CALCB, PENK, ADCYAP1
Column: 44318_2025_559_MOESM4_ESM.pdf-4-Unnamed_2

Genes (13): CARTPT, NMU, NOS1, SLC5A7, CCK, GAL, PENK, CHAT, PDYN, CALCA, SST, CALCB, ADCYAP1
Column: 44318_2025_559_MOESM4_ESM.pdf-4-Unnamed_3

Paper: PMC12528430
